Paper: PMC8733267
Source: Rummagene, which extracts columns of genes from supplementary tables. Genes are given as human symbols even where the study used another organism, and not in the table's order.

Column: mmc2.xlsx-C_area_Conceptus-gene_symbol
Caption: Supplemental Table S2
Genes (53): COL6A1, HSPA4, STAT3, CAPN2, PRXL2A, FKBP1A, CHP1, ITGA9, SLC2A1, POSTN, GC, TNC, ISG15, GNA11, HSPA8, C9, CPNE1, DES, BCAM, CA2, COL15A1, PARK7, A1BG, DCN, PLG, ASAH1, PTPN6, ADAM10, FN1, SLC4A1, AHSG, SEPTIN2, PRKACA, NME1, DPT, COL6A2, C5, CLDN4, ENPP6, TGFBI, ATP1A1, ATP5F1B, LGALS1, COMT, RPSA, ARL6IP5, ITGA6, GOT2, HSP90AB1, PTK7, ALPL, COL6A3, EMILIN1

Column: mmc2.xlsx-IC_area_Conceptus-gene_symbol
Caption: Supplemental Table S2
Genes (75): C9, CLDN4, CLIC4, DPT, EMILIN1, VCAN, COL6A3, ITGAV, CHP1, CPNE1, PLA2G15, C1S, COL1A1, PTK7, FKBP1A, AGT, FBN1, A1BG, FETUB, COL12A1, DES, ARL6IP5, SLC2A1, SPON1, ISG15, ATP1A1, ITGA9, PRXL2A, ALPL, CA2, FN1, DCN, APOO, C3, TGFBI, PGK1, NME1, HSPA4, GNA11, GOT2, COL6A2, COL15A1, RPSA, ASAH1, MFAP4, HSPG2, FAP, SERPING1, EPCAM, C5, GC, PLG, HSP90AB1, RIGI, ATP2B4, ENPP6, NRP2, HDGF, AKR1A1, LGALS1, SLIT2, ALB, PTPN6, POSTN, ITGA1, CAPN2, HSPA8, TTR, COL6A1, AHSG, ASPN, ACTN1, BCAM, ITGB1, PARK7

Column: mmc3.xlsx-interactions-membrane_partner
Caption: Supplemental Table S3
Genes (69): HSP90AB1, ENO1, APLP2, CA2, ITGA5, SPARC, AKR1A1, ITGA8, STAT3, SLC2A1, AGRN, PTK7, DES, TMT1A, CLDN4, SRC, NSFL1C, VASN, ITGB1, AHSG, GNB1, ADAM10, P4HB, EPCAM, SPTAN1, GOT2, ENO2, ITGA6, LRP2, NRP2, LRP1, ITGAV, ANXA1, HSPA8, CPNE1, RIGI, ACTN1, GNA11, BCAM, CLIC4, ATP5F1B, ATP2B4, RPSA, CAP1, CPNE3, ATP1A1, HSPA5, VDAC1, RHOA, NID2, ITGA1, FLNB, COMT, ARF1, ITGA9, RPS3, CHP1, PTPN6, ALPL, FOLH1, PARK7, NME1, C9, CDH1, DBNL, CAPN2, EMILIN1, BGN, FAP

Column: mmc3.xlsx-interactions-secreted_partner
Caption: Supplemental Table S3
Genes (67): B2M, COL12A1, SCGN, MFAP4, TGFBI, CALML5, TNXB, HSPA4, PGK1, FGA, VTN, COL6A2, KNG1, C3, EMILIN2, CTSB, SLIT2, FETUB, A1BG, LGALS1, DCN, SERPING1, PPIA, MIF, TTR, APOO, HSD17B12, ALB, SPON1, COL6A3, TNC, FKBP1A, VCAN, LAMB1, ASPN, SLC4A1, FGG, ASAH1, NUCB1, HRG, AFP, COL15A1, C1S, COL4A2, PLAA, DPT, FN1, AGT, CD109, ITIH2, GC, HSPG2, PLG, LAMA2, C9, ISG15, B4GALT1, FBN1, LAMA1, COL1A1, AHSG, C5, HSP90AB1, POSTN, COL6A1, FBLN1, LAMA5
